Paper: PMC5497758
Source: Rummagene, which extracts columns of genes from supplementary tables. Genes are given as human symbols even where the study used another organism, and not in the table's order.

Column: v1.xml-Table_1-Symbol
Genes (30): ADAMTS1 ADGRL4 ADM ANGPT2 ANGPTL4 CAVIN2 CDH5 CEBPD CLDN5 COL4A1 COL4A2 EDN1 EMP1 EPAS1 FLT1 FN1 IFITM1 IFITM2 IL13RA1 IL6ST LAMC1 MAFF MSN PECAM1 SLC2A1 SPARC STOM TAGLN TIE1 VWF

Column: v1.xml-Table_4-Symbol
Genes (17): BAG5 CTNND1 DGKZ DPP4 EGR1 GATAD2A NCK1 NFATC3 PPP1R13B PSMB10 RRAS SLC39A8 SRPK2 STAB1 STAG1 STAT6 VSIG2
